Paper: PMC4207325
Source: Rummagene, which extracts columns of genes from supplementary tables. Genes are given as human symbols even where the study used another organism, and not in the table's order.

Column: 13075_2014_Article_456.nxml--Unnamed_1
Caption: Vantage triple quadrupole mass spectrometer, (Thermo Fisher Scientific, Waltham, MA, USA) as previously described [7,8,**1**]  Proteins tested by mass spectrometry in matched synovial fluid and serum samplesACANCRTAC1CLUCOMPDKK1FABP5FSTPLA2G15HGFHAPLNIGFALSSERPINA4LUMACP2MMP3PEDFPCOLCES100A16SEMG2COL1ACOL2A1COL3A1PEPD
Genes (21): CRTAC1, FST, S100A16, ACP2, SEMG2, SERPINA4, DKK1, FABP5, SERPINF1, ACAN, PCOLCE, MMP3, PEPD, COL3A1, COMP, PLA2G15, COL2A1, CLU, IGFALS, HGF, LUM
